Source: Rummagene, which extracts columns of genes from supplementary tables. Genes are given as human symbols even where the study used another organism, and not in the table's order.

Genes (2470): DPM2 PIM2 POLR1F SFXN1 ASPSCR1 ST6GAL1 MT-ND6 UQCC3 PSMA7 HMOX1 SUCLA2 RAB27A NELFCD LTBP3 REX1BD NDUFA10 TXNDC17 PLAC8 ETNK1 CALU PITPNB TOLLIP RIOK3 POLR2J RPS14 RPL38 PYM1 ACP5 AMFR ITPA ZNF664 SCPEP1 PI4K2A CHTF8 UBE2L3 GALNS VASP PSMA2 HERPUD1 THEMIS2 XRCC6 PSMB2 LITAF SP140 PDCD2 SESN2 NPIPB4 UBQLN2 DCPS FASTKD5 PIGS VAMP7 FUNDC2 PSMD4 PSMD7 CALM2 SRGN UBE2V1 ACSF2 GTF2E2 ANKRD37 CKAP2 PIGT CHD7 SPAG16 TSLIG3A VPS25 ARRDC1 ABCC4 BTN3A2 REEP5 TM7SF2 EIF3D SAT1 VAMP5 SMPD4 SNU13 ATP5IF1 TMSB10 JUNB SNX4 CYRIA IDH2 NDUFA2 BLK NSMCE2 NABP2 TNFRSF17 NPM1 CCNC TGM2 IGFLR1 ACTR6 SNRPC TPGS1 ITPR1 COA3 MAP2K2 HVCN1 GMDS ARHGEF2 YWHAB PCED1B SYTL1 CPSF7 CIITA MRPL36 MLF2 HLA-DOB KCNMA1 TSPAN14 IGF2BP3 SEC61G ANXA2R RPS4Y1 SART1 VMP1 SNAPIN SMIM20 PNPO METTL9 PNRC1 STX10 PGAP3 TRAFD1 FH TRIB1 OLA1 CHCHD7 CCT5 RHOQ NHERF1 RUFY3 POU2F2 USP28 FTL LIMK1 ZFP36 FIS1 CEBPG RAD50 TNFAIP8 SCML4 ERGIC3 PLEK ARFRP1 ARPC1B TIMCC RNF181 MRPL1 GSTZ1 FADS3 PDZD11 ATP6V0E1 SF3B5 ZNF593 PSMD10 NAA38 PEBP1 NDUFA12 CUEDC2 RNF220 FNTA PTPN6 RRM1 IFI6 RABGAP1L CTBP1 C12orf75 SNX11 RHOF PSMC3 DMAC1 CHERP ZNF581 CRIP1 RUNX3 CHFR WDR77 LSM6 CNOT7 PHB2 TUFM ATP6V1F GADD45GIP1 TESC TXN2 UBE2V2 AKIRIN1 FAM216A IDH3B SNX22 TMEM256 MAP2K4 GLOD4 CWC15 CDC42SE1 HLA-DQA2 GPX4 KIF2A CLDND1 PDLIM1 H2AZ1 CD55 BCL3 HECTD4 NAPG REST ZC3H7A YWHAE CYB561A3 KIAA2013 SNAP23 RNF213 UBR1 PIAS4 CENPX CAPRIN1 CNFN RMDN3 RPL34 YKT6 ARMC6 MICOS13 COX8A C11orf98 UBL7 EFNA4 MRPS18A CD58 CCNDBP1 SLAMF1 IFITM3 SRPK2 NDUFB9 APOBEC3G MRPS27 ROMO1 UQCRQ TEX264 FARP2 PMPCB RDH11 GSDMD RCE1 MRPL34 ASB8 UBE2G1 ATP2B1 VHL NOL12 SAMHD1 TECPR1 BCLAF1 SAXO6 ATP5PF VDAC2 FAM107B MOGS PRDM15 SLC3A2 EGR1 RABIF FKBP3 INTS12 HDDC2 ARPC5 SURF1 USP5 RBX1 PTPRCAP PTPN7 TTC7A DDAH2 GNL1 NDUFS6 COX5B PRR13 TRMT1 PRAF2 SET RABGGTB SF3A1 LBR COTL1 RNPC3 NDUFA8 LTB NAXE TLR10 LY86 BRAT1 PARVG RPN1 DNAH8 CD79B LGALS3 UQCC2 FAM32A METTL3 TBC1D7 MPDU1 MRPL38 KLF2 UAP1 TMEM59 MRPS23 HSH2D KMT2E ALDH16A1 BCL10 PRR7 ARF5 CD81 STK11IP TANGO2 GMNN ATP6AP2 ATG3 HNRNPR PARM1 IDS EMC4 NME2 BCL2L13 LIMS2 SNRPD3 RPLP2 SH2B2 PROSER1 PRPF31 MGAT1 ETV3 ARAF CHCHD2 TUBB4A ARFGAP2 AP2M1 MTRF1L TRMT112 VPS39 FCGR2B PYGB FYTTD1 GOLPH3 ZFAND1 WASHC2C PCGF1 CASP4 COQ5 OPA1 UBA6 CAPZA2 SCAP MAX SARS1 SNX6 CCDC167 CPPED1 RFTN1 TEX9 ACTG1 ARL2 SUCLG1 ADI1 EXOSC5 BIVM TMEM141 ZFYVE19 VDAC1 NSFL1C PIGB ZBTB1 SLC35H1 ALDH18A1 SNRPD1 XRCC5 USP3 TRMT2A CAPN2 GATD3 POLR2G RFXANK KXD1 GSTO1 PTGES2 DDX47 IDI1 CNOT8 MRPL16 DPP9 LSM2 ENO1 RPP21 GLMP NDUFS2 SH3BP5 COPS4 POU2AF1 NDUFA9 SRPRB GDAP2 LTA4H PBXIP1 SVBP KPNA2 CXCR4 CKAP4 SARAF CAPZA1 SSBP1 HSF1 TMEM208 MGAT4A ASH1L MZT2B MFNG CFLAR APOBEC3C TMC6 PPM1M USP12 EMC8 PPT1 BCKDHA PDCD5 SERBP1 GNAS DIP2B STARD3 STYXL1 NIT2 NDUFA5 DDRGK1 GABARAPL2 UBE2E2 OSGEP TUBA1A TFRC TEN1 RPUSD1 POLR1D COMMD3 HMG20B NMRAL1 PHPT1 EFTUD2 EIF3F CALHM2 NPIPB5 YTHDF2 TNFAIP3 ATP2A3 ZNF706 MAP4K4 GTF3C6 TRIM34 KANSL2 FDFT1 AHCY BCAT1 EIF5A PTPN11 NDUFB3 BANF1 TUBA1B CCDC126 SRSF3 RNASEH2B SNX29 S100A10 HRK NCLN GET3 TARS1 ZNF331 SPCS3 WDR1 PHF20L1 RBM42 MT-ND2 PER1 XTBD1 PDE4B PCBP2 PRDX5 HSPA8 USP4 COXFA4 LRRC41 MVP DDX39A AK2 UBE2I BCL2L1 PSMA3 NEIL1 RBM7 CWC27 UBE2L6 GMFB CHP1 TELO2 NDUFS4 SMIM30 SEC14L1 PKN1 AP3S1 PFN1 NASP LCK MPC2 RIC8A UBL5 ATP6V0D1 COX7B TSC22D3 UQCRC2 MTA2 RPL27 ZYX NR4A2 REL RPUSD4 CUL5 SYNCRIP KDELR2 ZFAND6 BACH2 TCF7 RARS1 CIB1 COX7A2L RBM22 GPI NDUFAB1 SDHD CBR1 ZSWIM7 PAF1 ACOT13 COMT TUBB EIF6 KLHDC4 ELAC2 POLR2K NAMPT SOD1 TCF3 COPZ1 ELP6 TOP2B IFIT2 ARHGAP4 CARD16 H4C3 CD180 COPE NDUFA1 SSNA1 VPS29 PMPCA MCFD2 MRPS22 MRPL41 ATP5F1B KCTD7 TUBB4B BLMH TKT ARHGEF6 ILK MRPL53 TIPRL COX6A1 FPGS IMPDH2 SMYD3 VARS1 ING2 MRPL24 SFT2D2 SIT1 HIBCH CAT HARS1 QRSL1 CAMK2D PAK2 TP53I3 RBBP4 MRTFA SLC35B2 TXNRD1 CMTM6 PRDX4 NSUN2 RPL13 BDP1 PLPP5 CBL SPATS2 SLC39A4 CCT3 EML6 GNAI2 MRPS14 MSN PCBD1 STXBP2 GDI2 GNG3 CCDC32 BAK1 SIRT6 LNPEP EIF2B1 LRCH4 DNAJB12 AP2S1 DIMT1 PTDSS1 UFC1 MARS1 HINFP AKR1B1 LAP3 SCAND1 JCHAIN DNAAF2 ATPAF2 ATP5PO TMEM126A CFL1 RITA1 HS1BP3 SS18L2 MRPL51 CKS2 PFKL PIM3 RNF5 LY6E FBXO7 HMBS CDC123 GLTP SKA2 CASP8 TENT5C MBD6 STIP1 SEC11C PFDN4 MRPS28 TMEM167A CDCA7L CZIB TAF1D TBC1D1 FCER2 NDUFB10 SLC7A6 GNAI3 MPST SDHC ZNF296 ZBTB2 UBE2J1 MYBL2 CCDC85B PTP4A1 NEDD8 PPA1 MAGED1 BTG2 NFKBID NDUFS7 NT5C3A EMD SNX20 UBE2F DHX36 SPI1 HMOX2 SPIB EIF4H THOC7 CPSF3 DYNC2I2 BSG IRF4 FCRL3 LIPA ITGAE LST1 AGPAT1 VAMP8 MYD88 CD84 POM121 FKBP11 SPAG9 HNRNPK TMEM14B PRKD3 PMVK RAB29 QDPR ELOF1 LAMTOR5 COMMD1 SGSM3 HTATSF1 GCHFR ATP5MC3 PSMB8 SNF8 ZNF106 MRPL39 H3-3A GLRX PIK3AP1 NAP1L1 KIF5B THOC3 VPS35 WASHC3 SEPTIN2 WDFY4 WDR83OS TIMM10 RPA3 SCRN2 PDE6D PYCARD DELE1 KDM4B CTSA CLK3 ALOX5AP CTSC MCUB YTHDC1 CHAD PQBP1 SSU72 PCLAF RAB11A PHF11 HAUS1 NIBAN1 TM9SF2 TMED10 SREK1IP1 HHEX METTL5 PAOX C19orf25 MYC TCOF1 FLOT1 CAP1 PUF60 ACADM RAB8A TRPV2 SESTD1 SCARB1 CXXC1 NIBAN3 GET4 SDHA TCEA1 CCDC28A MRPL54 PTOV1 ACTN4 RPP25L RAB7A RGCC TALDO1 SYS1 SPPL3 FAM117B PFKP LYPLAL1 SRPK1 UFD1 ATP6V1H PRDM2 IDH3A PSMB6 FMC1 MARCHF1 UBN1 MRPL40 IRF8 TOB1 TPST2 PEF1 SEC22C DDIT4 C12orf57 BDH2 RBM17 ATP5MF SNRPE SNRPG SPCS1 EIF3E PSMA6 CTNNBL1 SPATC1L ATP5F1D DR1 HFE NFKBIA EHD3 TMED4 ABTB1 CYC1 ARF6 S100A6 MYCBP FBL CTSB MPPE1 EML4 KLHDC3 WAS RPS27L ATP5ME HNRNPA1L3 FCGR2C VAMP2 IQCB1 PFDN1 CHMP2A TMED3 RNF31 ITGB2 MYL12B MRPL23 KLC1 GOLGA8B RAN EIF3H CLIC4 SSBP4 POLDIP2 MRPL52 LMAN2 MTFR1L RNF166 PDRG1 KLF6 SAE1 HDAC3 FCRL2 TTLL3 SAMD9L IDH3G NTHL1 AHSA1 H4C11 RTF2 ACTR2 PRKAG1 LDLR HSPD1 MCRS1 DALRD3 RAB31 PXN PDCD6 NCKAP1L ASB6 SH3GLB1 MDH1 NIPSNAP3A ZXDB RHNO1 ZFP36L2 YARS1 MRPL43 H2AZ2 MFF TIMMDC1 TRIM25 TRIB3 FBXO28 TRAF4 MCRIP2 ACO2 SIGLEC6 ARLN RBFA EFHC1 FOXRED1 TMEM179B VAMP1 DUSP1 CDCA4 PPIL3 RHEB SHC1 DEDD2 AARSD1 NAXD DNPEP TIMM17B HNRNPAB TMEM230 NOB1 C19orf12 NDUFA13 PLEKHG2 FES NUDT16L1 DGLUCY ITM2B PHF20 KYNU COX5A FERMT3 PELI1 TRADD MKRN1 ALDOC CXCR3 GMPS VKORC1 POLD2 BCL2A1 ATP5F1C PLD4 CUL4B JUND NTPCR UCKL1 MDM4 QARS1 RPS29 CHMP4A AFG3L2 GSN PGAM1 UQCRC1 ADGRG5 TOMM5 RPA2 PPP1R11 CISD1 OCEL1 ADH5 CHI3L2 ANXA5 ATP6V1A ZBTB32 DPY30 RHOG GFM2 MAD2L2 CD99 HRAS MDH2 NDUFS3 SYF2 STARD3NL PDIA6 TBPL1 ELF1 S100A11 RBIS ITPRIP CYTIP DNAJC8 CSTB CENPM EVI2A SLC25A36 CSRP1 MRPS31 CALCOCO2 NDUFB8 COX6C RMDN1 INPPL1 ACAA1 IAH1 RCAN3 GFUS RNF113A SPCS2 DUS2 GLT8D1 CAPN1 HSD17B12 IL2RA TAF12 RPS25 USB1 RNF7 AAGAB CD19 KHDRBS1 IMP3 SPAG7 VSIR SLC66A3 ADAM8 MGLL LSM10 CDK7 TUBB2A SIPA1L1 CD48 SH2D3C GGCT KIF22 PPP1R14A DYNLT1 ZNF32 ZNG1B ALDOA MIIP MZB1 AURKAIP1 TPI1 PRKCD SREBF1 HSPBP1 PSMD3 ARSB RARA PDE4D RGS10 MASTL MRPL28 MRPL55 HSPB1 SAMD3 FNIP1 CDIPT TARBP2 BTK GRPEL1 MRPS35 RNASEK MAPK1IP1L OAS2 CASP10 HIGD1A GNL3 LYPLA1 RAB4B VTA1 PPIB SERPINB1 CD47 ZNG1A VPS28 TPM4 RAB6A ZFP36L1 ZNHIT1 CCM2 CORO1C VPREB3 RPE PANK2 LSM1 DEF8 PCID2 HCK FKBP8 MRPL30 VPS35L CD44 SCIMP MYO1F PRKX LYRM1 APEH CCDC124 MAP4 CCDC28B ZC3H12A UNC13D DDX27 ATP5PD PPP2R1A PTTG1IP RSU1 HIF1A DCTN2 TRA2A LSM5 CD70 TSPAN3 PRPF38A CCDC50 DTD1 HDIP1 BAG1 NME6 NPC1 PSME3 ADRM1 RPS27 NRROS HMGA1 CACYBP SSR2 KEAP1 DDX19B TEX30 UPF3B RABGEF1 GNG2 PSMC5 PDK1 MAU2 TRIM21 MRS2 NOP10 CASP3 ILF3 ATP6V0C MBD1 TMEM243 H2AC6 PSENEN TSEN15 MRPS26 APRT BCL6 NUDT5 NXF1 MYG1 HSP90B1 RAB2A IFI30 LY96 TAF10 ABHD16A FDPS ATP6V1D KBTBD8 ATP6V1E1 TBC1D9B MRPL44 D2HGDH PCK2 PPP6C RNF135 MRPL22 SEH1L RDH14 ELOVL5 PRELID1 NDUFAF4 TATDN1 EIF3L PTTG1 CDK2AP2 GNG5 ANTKMT NIP7 PSMC1 POLR2J2 AP1B1 CD38 TMBIM6 EIPR1 TPRKB TPD52 LYPLA2 CCDC12 YWHAQ GSTK1 METTL17 DOK7 PPM1G EEA1 EIF3C SMARCB1 PSME2 ZNF460 NHP2 H2AJ SSPN FARSA NOTCH2NLC CS SRP72 SULT1A1 TAMALIN MCM5 PRKD2 SMIM14 NSMCE1 EIF3G SLC5A6 SEMA4B ANAPC5 SEC23B GOT1 LTAP1 BOLA2B HNRNPL ZBP1 CCDC25 NAP1L4 SRP9 CNIH1 CAPG CUL4A FABP5 INTS11 RGS2 MTCH2 CDK13 TBC1D15 TXNL1 SMARCC1 PARK7 ANP32B ECH1 PSMF1 ATP5MG GFER GLUL LIME1 ACTB ARPC4 SHMT2 TBC1D10C RPF1 NICOL1 PEX16 HSPE1 RABEPK SLC52A2 IFI27L2 SHISA5 RAD17 THEM4 CHMP1B ADAM28 MTMR14 BCL7B LOC102724023 RGS19 CORO1B COX7A2 PDK2 SCFD1 VAMP3 TOR3A HEXB NUTF2 TPGS2 CHAMP1 SND1 PPP1R2 ICAM3 POLG CHID1 ATXN2L NFKBIZ PSMD11 CTPS1 SIPA1L3 GUSB NCOR2 ADD1 KRI1 ENTPD1 PITRM1 NSF CNDP2 CBX3 EIF5 POP4 RAB37 SMDT1 CCNB1IP1 EIF2B4 TOM1 TANK FAABTP FKBP2 UQCRFS1 MKNK2 BIK CD164 PDCD10 APBB1IP THUMPD2 DPH1 NT5C BTF3L4 URM1 TXNDC5 PEDS1 KMT2D PDP1 RIOK2 PPP1CA UNC45A SUN1 POLR2B POLR2I GPX7 ARL6IP5 LOC102724594 SYK SLBP VTI1B ERP29 PRORP SLC38A2 BCL11A SMIM7 COMMD4 ITGB3BP SCAMP3 SRA1 MRPS16 MRPS11 ORAI2 FUCA1 IRF1 NTMT1 SLC25A46 SLC2A3 SUMF2 FCMR MAPKAPK5 MIEN1 PHAX STAT2 NBPF26 ITFG2 SLC27A3 TRPT1 COASY NFATC2 NARF NUDT1 TYW1 TMEM69 STMN1 ST13 ACLY ECHDC1 MRPL20 RANGRF COPA PPIA CLTA GCSAM PIM1 NOP16 HADHA AIP CDKN2D AMZ2 DGUOK PNKP GPS1 GAPDH DYNLRB1 DNPH1 NCBP1 NAPRT GPR183 CARS1 AKAP19 PTBP1 RBM38 EXOC8 ETHE1 ATG13 RCL1 LMNA MRPS18B NCF1 HNRNPA2B1 CENPC JUP UBE2N PTPA SLAMF7 SASH3 ISG15 RNMT EPS8L2 CYB5R3 NDUFB7 ITGAM PXK IFT52 MRPL42 GLRX3 PARP10 CHCHD5 MOAP1 TMEM183A SYVN1 PSMD9 KRTCAP2 HCLS1 POLR2E TRIM47 HLA-DRB5 CSRNP1 ESD TMED1 PLEKHJ1 STARD7 TXN ZDHHC12 POLR3D SYNE2 PRDX1 CYBC1 CAMTA1 PABPC4 OCIAD2 NSA2 PRPSAP2 IL10RA IK PES1 MYADM GYPC EVI2B NIPSNAP1 RSRP1 ARF3 CTSH FBXO32 OXA1L ACADVL NOA1 NUDT2 VOPP1 ATP5MC1 ZNF827 CNOT10 EIF4A3 DDX20 H2BC12 DYNC1I2 RBM4 BCAP31 SLC9B2 VBP1 IFI35 ARPC3 NDUFB11 HSD17B4 ETAA1 EIF4G2 NAAA NCOA7 C20orf96 SAMM50 DNAJC4 MRM3 EMC6 PSMD8 RANBP2 NUCB1 CHD1L FCRLA SMARCA2 IMP4 MPV17 RNF149 ZBTB43 IFNGR2 HNRNPF RPL22L1 DUSP2 SNAP47 AGTRAP LCP2 DNAJC15 DDX21 EFHD2 IL6 PDLIM7 LCP1 MRPL15 BRD7 MTERF4 CYBB STOML2 RAC1 BAD PARP1 ZNF263 RUVBL2 COQ10B COMMD9 MAPK13 NXT1 TMX1 TRAPPC2L SURF4 HDGF CD53 ITGAX NR4A1 GHITM POMP SEC61B MT1F SARNP MED16 SMAP2 EMC7 TP53INP1 SDF2 NFATC3 ARHGAP9 PCGF5 MAPK8IP3 HIBADH CSGALNACT1 PPP2CA DEDD AP1M1 HDAC1 TNFRSF14 MRPL27 RNPEPL1 MAP4K1 HNRNPH1 ARL4C PYURF TUBA4A MRPL10 PRDX2 HLA-DMA ABCF1 PLEKHG1 EIF2AK3 LMF2 TRAPPC4 CINP GUCD1 EIF1AY XKR8 RMND1 RCC1 NSL1 UCP2 CALM3 ITGA4 CDKN1A LMAN1 NOTCH2NLB ENY2 MRPL37 IRF5 CD2BP2 VAV1 IL2RG TIA1 TXNL4A RBM34 CEMIP2 LTA CAPZB ARHGAP17 TBCA R3HDM4 HSPA9 MMAB NDUFS8 NRDC BAX IL13RA1 CNOT1 SF3B6 HNRNPUL1 TEX10 RFX5 M6PR HCFC1 RNF145 GRHPR MRPL58 SLC43A3 MAT2A NDUFAF3 PLA2G2D TRIO MRPS24 EED TIFA CCDC137 MAP3K8 ADA2 SPINT2 LUC7L3 RANBP1 DPP3 CPNE1 HCST AIFM1 GNB2 SUB1 TOMM22 NOP58 IER2 ANKRD12 PSMD13 ATXN10 COX14 PLIN3 PTP4A2 MEMO1 SYNC RBM6 PSMB9 TOMM70 RSL1D1 KBTBD2 NTAN1 CHD4 UQCR10 LASP1 SEM1 CASP1 HPCAL1 GPX1 SELPLG TYMP CHRNB1 AP1G2 TIMM13 CLP1 SEC11A GID8 MTHFD1 COBLL1 CCT8 TAF7 MT-ATP8 USP9Y SNRNP25 ZDHHC3 SNAP29 SEPTIN11 ING4 PAPOLA PTPMT1 ITGB7 NDUFA11 SGK1 OVCA2 UBL4A PGAP2 THAP1 CSK CLK4 SSR3 CDC42SE2 FOXP1 LDHB SMIM19 TNFRSF13B SLC6A6 RAB1B IP6K2 RPL21 NCOR1 SMAGP ALG8 GEMIN7 TRIB2 PRDX3 NOC2L TRAK1 HCFC1R1 TMEM126B DFFA ETFA CCDC191 SIRT2 POLR2F ESS2 AK6 ANXA7 TMEM231 RPN2 DAD1 TRABD MED11 NDUFB5 IGLL5 ZC3H12D ARL4A SNX17 DCUN1D5 SIGMAR1 PPP1R15A RAC2 TMEM38A EMC3 EIF4A1 NFKB2 RAB24 RIOK1 NPEPPS MGMT UQCRH ROGDI FDX1 CCDC88A AK3 TRAPPC5 PEDS1-UBE2V1 ECHDC2 HAUS4 GEMIN8 RAB33A LRPAP1 TNFSF10 PAFAH1B3 TECR ATP5MK RPL30 MRPS15 FGD3 TTC39C PRR5 HOPX CCDC82 ISY1 CHURC1-FNTB PVRIG PTPN22 ERICH1 CDC42 S1PR1 C19orf53 PIK3IP1 PKM CDC50A MRPL12 PAPSS1 TMEM123 RUVBL1 GLB1 NDUFS1 CTNNB1 AATF MYO1G DESI2 SNRPF SMIM26 ALG3 PSMB7 RBM3 CSNK1A1 SRM ATP6V0A1 NDUFA7 TRIM14 SNX1 GTF2A2 SLC25A3 CDK6 ATP1B3 ECE1 CELF1 PHGDH C8orf33 HTR3A LDHA GTF2I TRMU ISG20 ELOVL1 KMT2A COG3 PRKAA1 TAPBP PLGRKT MT2A TCEAL8 RAB5IF SDF4 TRAF3IP2 CSNK2B CCDC57 ERG28 SCAF4 PPP3CA CORO7 ATP5F1A TMEM129 SLC4A1AP ERP44 MT-ND1 INTS15 DUT TNPO1 PRKACB SEPTIN9 LPXN PNOC NDUFB1 METTL2A SELL FCRL1 ATP23 UROS TSPYL1 G3BP1 IRF9 DHRS9 EIF2A NADSYN1 MKLN1 PRRC2A TSNAX HEXA FAM53C MTHFD2 PPP2R5D MTSS1 EZH1 PPHLN1 BCAS4 GADD45A AAMP NANS DCAF11 GOT2 RNASEH2C SEPTIN7 CHMP6 CDC42EP3 YIPF1 SMPD2 EPRS1 TUBB6 IFRD1 BTG1 NAPA RALY SLU7 SLC15A4 JTB NDUFB4 LAPTM4A SPG21 C1orf162 BABAM1 CUTA GYG1 YPEL5 FGR PTPN18 NDUFAF8 PPID TSPAN13 SH3KBP1 DNAJC7 CYB5R4 PARP3 MIF4GD PGK1 RNH1 CLEC17A IL15RA ZBED5 PPA2 GADD45B TMED9 TIMM8B JUN LSP1 IRF7 KLF10 FRMD8 EBNA1BP2 UBE2D2 TMUB1 CHMP2B DRAM2 CLN6 TIMM23 MCRIP1 CLASRP LSM4 ATG4A BCL2L11 TOMM7 USP39 CLTB PLIN2 CYSTM1 ACSS1 GDI1 LCMT1 KGD4 SLX1A TMEM156 GSR DDX49 LGALS1 ACAA2 COMMD10 KRT10 GRSF1 ABHD8 C1QBP MACROH2A1 SNRPD2 YY1AP1 DSTN TOMM6 FHIP2A SLX9 MRPL3 CNTRL SLC25A5 PTEN ANXA2 DECR1 HLA-DOA NUP85 RNFT1 CALM1 EXOSC1 HLA-DMB PSMB1 JAGN1 ZEB2 VDAC3 PDCL3 DENR PACC1 LRRC58 HSPA4 C9orf78 ACBD6 HM13 TSTD1 SARS2 NDUFC2 HIVEP3 RNF187 TOMM34 CORO1A GMPR2 FXR1 S100A4 COPS9 UROD PSMB10 SPPL2A PUM1 DOK2 DDT MT-CYB OFD1 MRPS34 NDUFV2 HNRNPD MYL6 NCBP2AS2 WASF2 UQCRB KIAA1143 NUDT22 MPG RALGPS2 CD69 TNFRSF1B TIMM17A TMEM70 GPN1 HSCB SELENOT RASSF1 PDHB STK10 ANAPC11 TAP1 ATIC SIDT2 GMFG IFNAR2 CLIC1 ARPC2 CLINT1 DAXX MYL6B CCDC142 ETFB TP53 SUGT1 FLI1 COX6B1 WARS1 ATP5PB BST2 SPSB3 NAA40 SMIM15 GTF2H5 ZMAT3 LGALS9 LIMD2 PHF19 MRPL14 ARHGDIB NMI ACY3 LEPROTL1 TKFC RPL9 FNBP1 CDC25B PDCD6IP MAP2K3 GLYCTK PLAAT4 HLA-DQB2 SMUG1 PTP4A3 EIF3I GSPT1 ITGB1BP1 UNC93B1 NUBP2 RPSA2 DDOST PDLIM2 TOMM20 BACC1 STUB1 UTY FBXW5 TSPO SERINC1 FAS COA4 PTAFR AKR1A1 ACP1 CHLSN NUDCD2 GBE1 CPNE5 PLSCR3 AIMP1 SNX3 CNPPD1 ADORA2A ABRACL ZNF548 FOS RNF41 LAT2 PCNP CDK5 DEF6 STAG3 ARMH3 TXNIP ELOB DHRS4L2 VEZF1 ICAM2 FIBP GALNT2 EMP3 CHURC1 DENND3 CTSS LRRFIP2 SSR1 MRPS2 SLC38A1 JAK1 SELENOF DUSP12 EIF1 RAE1 BZW2 ADAM19 SRP19 MTMR3 MBIP CCT6A SVIP SBDS INPP5D MRPL45 RPS6KA1 PSMA4 KLHL14 CREB3 ITGB1 UBE2J2 HADHB WWP2 DCTPP1 CPXM1 SRSF9 NDUFB6 FAM174C RPL39 MAP1LC3B TYK2 PSMA1 SIDT1 TMED2 ARMCX6 SSR4 NFKB1 CCNG1 CNN2 BCCIP SRI BFAR CYRIB IMPDH1 CCNK USP10 LAMTOR2 CSNK1G2 LETMD1 PNKD APIP THOC5 RPL28 CMC2 ACAP2 DBI PEX26 SIK1 SELENOH ST8SIA4 CBLB SFT2D1 EIF4E2 OS9 SLC25A20 ACOT8 AKAP8 NARS1 BABAM2 GDE1 SNX9 EIF3M SPRING1 FUOM ALKBH7 PPP1R7 OSTF1 YTHDF3 FTH1 OSTC RPS19BP1 GPAA1 RPAP2 XPC SEPTIN1 FBXO6 S1PR4 XRN2 MCTS1 P4HB CENPN MOB1A SEPHS2 RASGRP3 ADSL MEA1 MLX MRPL47 FKBP1A MED10 DHRS7 CNPY2 NUDT21 PAICS SLC61A1 PPP4C SCP2 TBL1XR1 TMEM50A PPP1R18 EZH2 CHKB PSMD2 TRUB2 UBXN4 METTL14 COPS3 SYMPK PSME1 ESYT1 NPIPB3 DERL1 BOLA3 MRPS18C ARHGAP24 STK25 FBXO25 SUMO1 NFYC SMC3 DNAJB1 RHOH STAP1 BEST1 SLC25A35 KLHL36 BUD31 MTDH LAMTOR4 NOL10 KDM5B DYNLL1 CLNS1A IFT25 FLII PSME3IP1 RTRAF ACTR10 H1-2 HINT2 VIM MRPS6 TBCB PLBD2 TAGAP PCCB VPS11 POR CXCR5 SCAMP2 FAM50A GGNBP2 CD82 MED25 GRB2 PMAIP1 HMGN3 MZT2A ID2 DCTN3 NCOA4 ADK CCNE1 ARL6IP4 PSMB3 NECAP2 HMGB3 G3BP2 DHRS1 ELL2 PMM1 BRK1 MYO1C AIM2 SLC25A39 KREMEN2 HYCC1 COCH DRG1 TRAF3IP3 CARHSP1 SREK1 YIF1B OAZ1 GRN TLE5 GLUD1 SMS CD83 APH1A PSMA5 ARF4 MTX1 RNPS1 CRACR2B PNO1 ASL MMADHC ANP32E PRRC2C ARL5A EMB DUSP10 TNIP2 VCP KLF13 CASP6 TNF IRAG2 LSM12 NOTCH2NLA EIF4G1 MBOAT7 ECSIT LSM7 CCT7 PRMT1 SLC25A37 COMMD7 DOK3 RHOC CD1C ASCC1 HSPE1-MOB4 DGKD ERAL1 MRPS12 PIH1D1 PTMS SLTM ARHGAP30 EBI3 RRAS2 COMMD8 MT-ND4 CIAO2B TAF9 BCKDK COG4 ANXA4 PITPNC1 TFDP1 ICAM1 CD80 PPIG NFKBIE UBE3B SEC13 DBNL GALM MRPS33 IFIH1 SNX5 CUX1 CNOT9 SLC25A11 DNM1L PGLS MORF4L1 ZNF487 SF3B2 SIVA1 TWF2 ELOA SEC63 NOL7 GGCX LYL1 PHB1 HIKESHI ECHS1 PFDN5 NOPCHAP1 SLC25A1 C15orf40 OAS1 DCTD CAMK1D PSMD14 NAA50 NME1 EHD1 ADCY3 PTRHD1 UGCG STAU1 MICOS10 GLIPR2 PHF12 TMSB4X CD27 SNX14 DDX5 MRPS9 ATP5MC2 HIGD2A YRDC ATP6V0B GRAP ATP5MJ SNRPA1 JPT1 CHMP1A UBXN1 PUDP BCAT2 VNN2 HSD17B10 ERCC3 B4GALT3 BIN2 UBA3 VPS33A PAX5 IKBKG BRCC3 MAGOH PTPRA RASGRP2 GSTA4 ANKRD13A CIAO2A IRF2 DDX41 SRSF1 MOB3A TPR EID1 SEC61A1 NAA10 CREB1 MRPL11 ACTR3 MYL12A FAM110A SLC25A4 ARPC5L SP100 MT-ND3 AP1S2 HDAC8 TMEM42 SLC35A4 LRP10 RER1 SDHB MAP4K2 VMA22 NDUFB2 NOP53 RHOB ATF7IP2 CLPP CDCA7 ATG12 TOMM40 ZCRB1 IGBP1 GRAMD1A PPP1CC IL4R METTL2B CHCHD1 INPP5F
Column: IMCB-9999-0-s002.xlsx-Supplementary_table_1-Unnamed_6

Genes (1086): C9orf72 TRAF3IP3 NDUFA1 VIM ATF7IP SCARB1 PARK7 RNASEK EXOC4 UFC1 SRP72 SKP1 PGD FBL SNAPC5 SSBP2 PROSER1 HIBCH ZNF410 YIF1B BAG1 CDC42 CRBN RAD18 LRRC28 TGFBR2 NSUN3 TRAPPC6A ASCC3 TUBB4B C12orf57 CEP63 WDR73 DENND5A CAND1 ITFG2 MON1B GRHPR TMEM167A RABL2B CD80 ELOVL1 P2RX5 CALM1 NDUFB1 MPI IL15RA GUCD1 PHC3 VPS29 ATG3 CPNE3 PDCD2 ITGB2 ZDHHC3 PPP1CA HSPA14 PIGG SUB1 SCPEP1 SMIM12 TMEM147 SRRM1 WDR18 SNX4 CEP170 LAMTOR1 DNTTIP1 RAB6A S1PR1 PLAC8 OPTN METRNL TAGLN2 DNAJC5B SLC44A2 UFSP2 GMFG PIGY ICE1 SAE1 NFKBIA THOC5 SEC31A IER2 HERPUD1 HSP90AA1 CWC15 YWHAB EIF3L PIK3CG PPP2CA AIMP1 LUC7L3 ZNF14 DCP2 DDX39A MRFAP1 RPS6KB1 ATP2B1 ENO1 SETDB1 KPNA1 TXNIP SEC61B LYRM2 ZNHIT2 VDAC3 ZBED11 IL18BP TAF9 ALG8 SQSTM1 PAFAH1B3 NOP56 ANKRD12 RNF2 ROMO1 BFAR PPP2R3C NUDT8 CTSA MILR1 CCL5 UGCG NDUFA6 TMSB15B IMP3 METTL14 RSL1D1 STX8 PPP3CC EIF6 LRRC14 PIEZO1 MAIP1 TADA1 SPAG7 KPNB1 CNBP PIBF1 MRPS18C THUMPD2 ILF3 KAT6B RAB5IF OSER1 SEH1L PTEN MTFP1 MRPL3 TMEM62 ACOT8 PHAX ATP6AP1 ATF4 DDX6 EIF4A2 TPT1 GLOD4 INIP LAMTOR2 RBM39 METTL5 HSP90B1 EXOG PLRG1 EOLA2 ZNF350 SLC38A2 CIB1 PBDC1 PLD4 CRACR2B APPBP2 PSMB5 NSD3 SLC2A8 UBE3B KDELR2 TKT ITGAE FAM53B WDR48 UCHL5 ISCA2 SPPL2A TIPIN PLK3 DRG1 RPL22L1 LCMT1 NDUFA10 CIAO2A VPS28 HSPA8 CCT2 TIA1 HLA-DRB5 PRR14L SPEN S1PR4 TMEM50A ALDOA TNF NDEL1 MTF2 RASGRP2 ZNF574 SIGIRR BCAP29 USP33 RAC1 WDR43 TRNT1 PDE4D TAX1BP1 TMEM160 TBPL1 CCT3 CNN2 EFHC1 EIF1B SNX6 BMI1 TBCE ARL14EP SLC35A4 BCAS2 SELENOT PELI1 HINT2 MMAB PIGL UBE2E2 TMCO1 UQCRC1 PAPOLA RHOT2 ZBTB24 ATP6V0B MCFD2 EEF1B2 STK4 WDR41 ASB1 SLU7 GNG5 ZBED5 PGLS NAA25 SEC11A SRSF10 SUCLA2 GRAMD1C DNAJC2 NUDT21 ACSL5 MRPS30 ABITRAM PSENEN BRD7 UBE2E3 DNTTIP2 PIGC KIF3A HNRNPDL POLR1F FBXO9 AZI2 RNMT USB1 CHCHD6 CCDC43 RFC4 TTC39C UBXN7 CALM2 FAM76B TSPAN3 CFAP97 CRTAP MRPL1 CNOT6L DPH7 P2RY10 LITAF MAPKAPK5 CD58 PSMB6 PPP2R5D GTF2B SUGT1 USP15 YPEL2 HNRNPC MIEF1 PLEKHB2 STOML2 RAB11A DERL2 CD69 SUCO MIIP NAALADL1 N4BP2L2 UTP18 DPH6 PSMB3 RBM34 EIF4A1 RMDN1 UROS BSCL2 MIER3 IL2RG ATG12 MX2 VMA12 FBXO32 POLD3 MMS22L SF3A3 ASNS DDX5 PPP2R5E EXOSC3 EEF1AKMT2 TBCB MAP2K2 NDUFA11 CEBPZOS SCYL2 HGS HPRT1 TOE1 NDUFA7 ABHD17B NT5C3A COBLL1 ITGB1BP1 SNRPG MICOS10 CD84 KRR1 BIN2 ZC3H14 CAPRIN2 ACADVL CCT4 HAPLN3 EIF2S1 SQOR CYBC1 PRAF2 C21orf91 METTL9 IDE RBM23 RNF144B ACADSB CRIP2 EVI2A PHGDH RAP1B YJU2 CAPZA2 VAPA CTR9 FOXN2 ATP1B3 PRRC2C LGALS1 GUK1 HSPE1-MOB4 ACTN4 NOP58 ATAD1 UTP23 VMA22 DDX17 SMIM19 YJU2B CEP83 UBE2D3 ZNF644 BLM NOTCH2NLC PDE4B ZNF586 NGDN VPS25 KBTBD2 JTB FIP1L1 PDXK PEX11B KDM3A LDHB EIF3E KPNA2 NUP35 NRM CD44 PIGA PTPN6 EIF5 MED6 ANXA2 SP100 AP3S2 MRPS35 ATP5F1C SCFD1 CWC27 METTL21A ATP5PF MRPL13 CEP350 NCK1 COP1 YWHAZ ZNF664 TMEM141 RPS4Y1 ARPC2 GMDS DHX29 NUDT1 SLC2A1 PLEKHB1 AREG SNX3 PAPOLG RBM8A FTO SF3B5 GSK3B AP1G2 AGA MAP3K13 FAS KCNA3 GPS1 RTRAF KIAA0232 EIF3F CLTB PTGES3 LGMN TMEM25 CCDC47 APPL1 STMN1 COCH RPA3 WDR45 SNX2 LMBR1 PTP4A2 MRPL43 STAG3 TUBE1 ATP5F1D ACTG1 SELENOF SUMO2 ZNF593 NGLY1 NDUFAF6 RDX LTV1 ATOX1 ZFAND2A NDUFS4 MTG1 SNED1 AFF4 UROD NUBP2 SIGLEC6 INTS13 SHKBP1 CHTOP NDUFB3 SMIM14 LSM2 BCL2A1 CCNI PGK1 PAXX UQCRB LDHA NAV1 BBS9 CD24 NDUFS2 SNAP23 PRH1 LY9 MYADM IFNAR1 SLC61A1 TMEM59 NPM3 OARD1 GPI SARAF RASGRP3 ZNF511 TMEM60 NEMF XIAP ECH1 PRORP TTF2 GOLGA7 TRA2B TMEM115 MRPL9 MED13 TERF1 TMBIM6 CEP95 ATF7IP2 WDR12 ATMIN JKAMP HMGN2 CSRP1 CCNG1 RFX3 ZWILCH PLIN2 RPL4 RAB3IP NHP2 TBL1XR1 APEX1 HLA-DQA1 POLR1B KRABD4 ZMYM5 HMGXB4 MGLL BBX DHX38 H2AJ TUFM ZFAND5 NDUFAF5 HSP90AB1 CLK1 UNK CXCR3 RPUSD2 CS CD83 ZMAT2 SURF1 RALB DRAM1 TMED10 GSTK1 COX5A EDF1 GAB1 PYROXD1 CTSH AUTS2 NDUFS1 MCUB ANAPC5 EI24 GMPR2 SF1 SASH3 CCNL1 POR PIM1 CYB561A3 BTLA USP19 MRPL37 NOL9 LPAR2 LAMTOR5 NCOA7 CLK3 NAA35 RNF13 EVL TKFC PRPF40A NAP1L1 STARD3 NDUFB10 ZNHIT3 TXN2 SLC25A1 GLRX3 AIM2 ACTR2 CLNS1A SNRPE PRKCD JPT1 RAB8B KYAT3 SEC23A ID2 NFU1 UBE2L6 UQCRH HLA-DOB KLHL12 ERCC4 CHMP2A SNRPD2 METTL8 GTF3A IDH3G RBPJ MRPS34 SPATS2 GSTM4 CUTC ENO3 SNU13 DTWD1 SUMO1 ARF5 ETFA MIX23 DRAM2 FUNDC2 MGAT4A PSMB1 S100A9 CD47 CSNK2B TSG101 LTAP1 TPI1 RNF4 BCL7A NDUFA9 IL23A MTIF3 KLRK1 EIF5A METTL23 IFRD2 IFITM1 WSB1 GPX4 EPHA4 MRPL55 XRN1 TXNDC17 RUVBL2 NOA1 KNTC1 SLC2A6 MORN1 NT5C2 UBXN1 FXR1 MORF4L2 EIF3M TPM3 BUD31 PSMC3 AMZ2 NEDD8 KBTBD8 ATG4C UBA5 MAGED2 NELFE ZFX YPEL5 RMDN2 SAT1 EID3 XBP1 RNF214 NUDCD2 MYL12A PPA1 U2SURP GPX1 PPIB SERGEF DDX19A NR1D2 UQCR11 LEPROTL1 POLD2 EAF2 ZNF830 GTF3C6 SPIDR MPV17 VAMP3 GSTP1 SMAGP NAXE TRIAP1 MT-ATP8 NINJ1 RNF139 MREG MYG1 MKRN2 TSTD1 PSMA2 CD81 RGS1 HMBS FOS TMEM192 CCNH CALCOCO2 DELE1 HOPX ERP29 GPN1 ZNF669 SIKE1 MUTYH RMC1 ZNF561 RAP2C WDR83OS RCHY1 PHAF1 CBLL1 CITED2 ITM2A SHMT2 RBM3 IFT25 RHOG CALCOCO1 TFDP2 SPCS3 COX7C SUCLG2 PRKAG1 SPCS2 ZNF211 SCAPER CCDC126 VRK2 FDFT1 TBXAS1 TUBB2A STK38 VRK1 GAB2 ATP6V0E2 LPP IGBP1 DBF4 PLPP5 DUSP11 ZC3H15 CDC37 TMEM156 PFDN1 SPATA13 TMEM214 GSTO1 NUCLEOLIN NDUFS5 EIF3I SF3B6 FNBP1 DENND10 NFKBID TFEC SSR4 ATP5F1A TANK DCAKD UBL5 HIVEP1 SRI ACTB TMEM205 MIMS1 HEXA GFUS XPA XAF1 RPP25L BLVRB FRYL ATP6AP2 PPCS NCR3 METTL16 ZNF766 NUB1 PAIP1 USP1 SRPK1 PHF20L1 TBCA UBE2K STK17A TOP1MT ATP5F1B UMPS SHLD3 PHACTR4 TIPRL NDUFS8 TSPO PAIP2 PRDX5 CD82 SLTM DBNL COPZ1 TBC1D5 PRDX4 ANXA5 CYRIB EMB CUTA FUT8 ATP5PO RIOK3 ADK KLHL28 SPIN1 LYL1 ATP6V1F RGCC CNOT7 RGS2 ARHGAP15 ANAPC15 HS1BP3 ATP6V1A RBBP7 NDST1 TACC3 MGST3 C11orf58 NDUFB9 PSMA7 CD19 SEPTIN7 KMT2E AP3S1 CNOT2 PAPSS1 TIMM29 PRKD3 CEP85L ZBTB38 RPS15 DNAJC4 DHRS7 GTPBP4 CD22 S100A10 AMT VPS8 SFT2D1 PNRC1 IFT57 POLE4 PRMT7 STX17 LRPPRC CD79A NUP107 DPH3 VTA1 EMC3 IFI30 ANAPC11 BACC1 ELF1 ZNF44 CHMP2B PSMB9 IDH2 TTC3 JAK1 DOCK2 MYL12B EXOSC7 COMMD1 GOLM2 PSMD4 ATXN1L VAMP1 SUSD3 SKIC3 MALSU1 TRIM21 MTSS1 PAF1 LETMD1 RAD51C DBI SLC25A3 ZNF236 ATP5PB NPM1 CACYBP DNAJC21 PIGH PLCB2 ERGIC3 ZNF83 MORC3 EIF3H ATP5MK ISG15 CAAP1 CCDC167 PLAAT4 LST1 BCLAF1 WASHC3 SH2D3A OAS1 ITFG1 PDLIM1 PPIG PRMT6 SDAD1 WEE1 ZNF10 H2AC19 PTTG1 VAMP5 EMC7 TRAPPC8 YIPF1 GRAP RHOH DYNC1LI1 TRMO TRIP12 BBIP1 PSMG4 POP4 COTL1 SELL SNX11 POLR2G TAF3 ERCC1 MBNL1 TRAPPC2L TBC1D15 IMP4 EXOSC1 MCOLN2 NRDC KAT14 SYVN1 FERRY3 CUL5 ALG5 RAC2 GPR183 EIF2AK1 STAMBPL1 MAP3K20 SYMPK TIPARP MFF UAP1 SIAH1 GOSR1 TNFAIP3 SLC25A5 TMEM219 EIF3G TFAM PSMA6 PSPC1 ZCCHC2 PWP1 PCMT1 SUPT16H DKC1 RO60 MYNN CCDC90B SMC3 YWHAQ RPL29 CLPP SNRNP25 PPM1L GAPDH TMEM126A TTC14 MTRES1 PSMA4 DUSP2 PAX5 GMNN ABHD14A PTPN11 MRPS24 QTMAN TRAP1 IL6 AP1M1 AP3M2 TRIM8 NT5C DUS3L GPAA1 MMADHC CPTP IGLL5 RRAS2 MRPL47 CREB3 PHPT1 NRROS PCCA C1GALT1 ARL4A NDUFAB1 LYPLAL1 MRPL15 PCIF1 TRAPPC5 RAN ARPP19 CDC50A HINT1 BCL6 BANP HLA-DQB1 ATG5 RNASET2 FABP5 SSR2 CLDND1 HLA-DMB VDAC2 SUMF2 ACP5 CDK5RAP2 SEC11C C1QBP FIBP PLGRKT PTPN12 LGALS3BP ABCD3 FRS2 FBXO8 GCC2 AVL9 RSRP1 SYPL1 CXXC5 ATP5MC3 TSLIG1 MDM4 TMEM185B PEMT TRIB3 C12orf75 RNF19A ZNF317 TREX1 POMP RNF135 LYPLA1 TAMM41 GEMIN7
Column: IMCB-9999-0-s002.xlsx-Supplementary_table_3-Unnamed_6

Paper: PMC9878167 (part 1 of 3)
